Paper: PMC9538148
Source: Rummagene, which extracts columns of genes from supplementary tables. Genes are given as human symbols even where the study used another organism, and not in the table's order.

Column: Table3.XLSX-corResult-Table_S3_Correlation_result_between_lncRNAS_and_Cuproptosis_genes
Caption: Click here for additional data file
Genes (18): ATP7A, ATP7B, CDKN2A, DBT, DLAT, DLD, DLST, FDX1, GLS, LIAS, LIPT1, LIPT2, MTF1, NFE2L2, NLRP3, PDHA1, PDHB, SLC31A1

Column: Table6.xlsx-Sheet1-Table_S6_1090_differentialy_expressed_genes_between_high-_and_low-_risk_groups
Caption: Click here for additional data file
Genes (852): ABCA3, ABCC1, ABCC4, ACKR1, ACTL8, ADAM23, ADAM9, ADGRG1, ADH4, ADORA1, ADORA2B, ADRA1A, AGRN, AHNAK2, AKR1B1, AKR1B15, ALDOA, ALOX15B, ALOX5, ALPI, ALPK3, ANKRD1, ANKRD13B, ANLN, ANO9, ANXA13, ANXA2, APLP1, AQP10, AQP8, ARFGEF3, ARHGAP11A, ARHGAP39, ARHGEF16, ARHGEF19, ARL14, ARMC9, ARMCX1, ARNT2, ARSI, ARSJ, ASIC1, ASPHD1, ASRGL1, ATP1A1, AUNIP, AURKB, B3GALNT1, B3GNT3, B3GNT7, BACE2, BAIAP2L2, BARX1, BCAN, BCAT1, BICC1, BICDL1, BICDL2, BIRC5, BIRC7, BMP7, BMP8B, BSPRY, BUB1, BUB1B, C12orf75, C1QTNF12, C1orf116, C2CD4A, C2orf15, C3orf85, C5orf46, C6orf132, C6orf141, C7, CA11, CA12, CA9, CABYR, CACNB3, CACNG4, CAPN6, CAPN8, CARMIL1, CASTOR2, CBX2, CCDC24, CCDC74A, CCDC9B, CCL19, CCL21, CCL25, CCL28, CCNA2, CCNB1, CCNB2, CCNE2, CCNF, CCNO, CCR7, CD109, CD24, CD40LG, CD79A, CDC20, CDC42BPG, CDC45, CDC6, CDCA2, CDCA3, CDCA5, CDCA7, CDCA7L, CDCA8, CDCP1, CDH15, CDH16, CDH6, CDK1, CDKN2A, CDR2L, CDT1, CENPA, CENPE, CENPF, CENPI, CENPM, CENPO, CENPW, CEP55, CERCAM, CFAP144, CHAF1B, CHEK1, CHGA, CHGB, CHML, CHST1, CHST11, CHST4, CIB2, CIDEC, CIP2A, CKAP2L, CLCF1, CLDN4, CLEC2L, CLEC3B, CLIP2, CLSPN, CNDP1, CNTNAP1, COCH, COL11A1, COL8A2, COL9A2, COLEC10, COLEC12, CORO2B, COXFA4L2, COXFA4L3, CPA2, CPNE7, CRABP2, CRACR2B, CREB3L1, CRHBP, CRYBA2, CRYBB1, CRYBG2, CRYGS, CSAG1, CSF1, CSF3R, CSPG5, CST2, CTAG2, CTHRC1, CTNND2, CTSE, CTSG, CTSV, CTXN1, CXCL1, CXCL3, CXCL5, CXCL6, CYP1A2, CYP2A13, CYP2A7, CYP2B6, CYP2E1, CYP3A4, CYP8B1, DAB2, DBN1, DCDC2, DDIAS, DDR1, DEPDC1, DEPDC1B, DHDH, DIRAS1, DKK1, DLG3, DLGAP5, DMBT1, DMKN, DNAJC6, DNASE1L3, DNER, DNM1, DRC10, DRD4, DSEL, DSG2, DUOX1, DUOX2, DUOXA2, DUSP9, DZIP1L, E2F2, ECEL1, ECT2, EDIL3, EFNA3, EFNA5, EGLN3, EIF5A2, ELAPOR2, ELF4, ELOVL7, EME1, EMID1, ENAH, ENO1, ENO2, ENTPD2, EPCAM, EPHB3, EPHB6, EPO, EPPK1, EPS8L1, EPS8L3, ERCC6L, EREG, ERFE, ERLN, ERP27, ESR1, ETV4, ETV5, EVC2, EVPL, EXO1, FA2H, FABP5, FABP6, FABP7, FAM117B, FAM133A, FAM163B, FAM171A2, FAM171B, FAM178B, FAM241B, FAM24B, FANCD2, FANCI, FBLL1, FCGBP, FCN2, FCN3, FGF19, FHOD3, FKBP10, FLNA, FLNC, FMNL2, FNDC5, FOLR1, FOXJ1, FOXM1, FOXO6, FOXP3, FRAS1, FSCN1, FUT3, FUT4, FXYD2, FZD1, FZD2, FZD7, G6PD, GAL3ST1, GAL3ST4, GALNT7, GAREM2, GAS2L3, GCNT3, GDF10, GDF15, GDF2, GGT6, GINS1, GINS4, GJB3, GLIS2, GLIS3, GLYATL1, GNAZ, GNG4, GOLGA7B, GP2, GPC4, GPRC5B, GPRIN1, GPRIN2, GRAMD1B, GRB7, GSTT2B, GTSE1, GTSF1, GUCA2A, GULP1, H2AC25, HAGHL, HAMP, HAO2, HAVCR1, HDAC11, HES4, HGFAC, HID1, HILPDA, HJURP, HK2, HKDC1, HMGA1, HMMR, HNF1B, HOMER3, HOXB13, HS6ST2, HSPB8, HTR1D, HTR3A, HUNK, IBSP, IFT80, IGF2BP1, IGF2BP3, IGLON5, IGSF3, IL11, IL4I1, IL7R, ILDR1, ILDR2, IMPDH1, INAVA, INHA, INMT, IQANK1, IQGAP3, ISYNA1, ITGA3, ITGAV, ITGB4, ITPR3, JCHAIN, KCNF1, KCNH2, KCNJ11, KCNJ16, KCNK17, KCNQ1, KCTD17, KIF11, KIF12, KIF14, KIF15, KIF18A, KIF18B, KIF20A, KIF23, KIF2C, KIF3C, KIF4A, KIFC1, KIRREL2, KLHDC7B, KLHL29, KNTC1, KPNA7, KREMEN1, KRT17, KRT19, KRT20, KRT80, KRT81, LAMA5, LAMC2, LAMP5, LAPTM4B, LARP6, LCAT, LECT2, LEFTY1, LHFPL2, LIF, LIMCH1, LIMK1, LIN28B, LINGO1, LIPH, LOC102724971, LPA, LPAR2, LPCAT1, LPCAT4, LRFN4, LRP12, LRP4, LRRC8B, LRRN2, LTO1, LYPD6B, MACIR, MAD2L1, MAGEA12, MAGEA3, MAGEA6, MAGEA8, MAGEC1, MAGEC2, MAL, MAMSTR, MAPK12, MARCKSL1, MCM10, MCOLN3, ME1, MELK, MELTF, MESP2, MEX3A, MFAP2, MFSD2A, MGAM2, MGAT5, MITF, MKI67, MLF1, MLLT3, MMD, MMP1, MMP10, MMP11, MMP14, MMP17, MMP7, MNMIP1, MPP3, MPZ, MS4A1, MSC, MSMB, MST1R, MSX1, MT1X, MT2A, MT3, MTCL1, MTFR2, MTMR7, MUC1, MUC15, MUC20, MUC3A, MUC5B, MYBL2, MYO18B, NALF2, NBL1, NCAPD2, NCAPG, NCAPH, NCEH1, NCK2, NCS1, NDC80, NDRG1, NEB, NECTIN4, NEFH, NEIL3, NEK2, NEURL1, NEURL3, NFE2L3, NHSL3, NICOL1, NMB, NPFFR2, NPTX2, NQO1, NR0B1, NRM, NRSN2, NT5DC2, NTS, NUF2, NXPH4, OLFM4, OLFML2B, ORAI2, ORC1, ORC6, OSM, OSMR, OXTR, P2RY6, P3H4, PADI3, PAEP, PAFAH1B3, PAGE2, PAPLN, PAQR4, PAQR5, PBK, PCLAF, PDGFRL, PF4V1, PFKFB3, PFKFB4, PFKP, PFN2, PHLDA2, PI3, PIF1, PIMREG, PIP4P2, PITX1, PIWIL4, PKIB, PKM, PKMYT1, PKP3, PLA2G2D, PLAC9, PLAU, PLAUR, PLBD1, PLCD3, PLEKHB1, PLEKHG4, PLK1, PLP2, PLPP2, PLTP, PLXDC1, PLXNA1, PLXNA3, PMAIP1, PMEPA1, PNCK, PNMA5, PNMA8A, PODXL2, POF1B, POLQ, POPDC3, POSTN, POU2AF3, POU5F1, PPM1H, PPP1R13L, PPP1R14C, PPP1R14D, PPP1R1B, PPP1R9A, PPP2R2C, PPP2R3A, PRAME, PROM1, PROM2, PRR11, PRR15L, PRR36, PRR7, PRSS2, PRSS22, PRTFDC1, PSMC3IP, PSRC1, PTGES, PTGFR, PTGFRN, PTGS1, PTHLH, PTK7, PTTG1, PYCR1, QTGAL, RAB27B, RAB36, RAB38, RAB3IL1, RAB42, RAB6B, RACGAP1, RAD51, RAD54L, RAMP3, RAP1GAP, RAP1GAP2, RASAL1, RASGEF1A, RASSF8, RAVER2, RBP2, RBPJL, RCOR2, RDM1, REEP2, REG4, REN, RENBP, RFPL4B, RGS2, RHOV, RHPN1, RIBC2, RIN1, RNASE7, RNF24, RPL10L, RPP25, RTL1, S100A11, S100A14, S100A2, S100A3, S100A6, S100A9, SAPCD2, SBK1, SCARA5, SCGB2A1, SCRN1, SCTR, SEC14L6, SEL1L3, SELP, SEMA6A, SERPINE2, SERPINI1, SEZ6L2, SFN, SFXN3, SGO1, SGO2, SGPP2, SH2D3A, SHCBP1, SHISA3, SHISAL2A, SINHCAF, SIX2, SKA1, SKA3, SLAMF6, SLC11A1, SLC16A3, SLC1A5, SLC22A1, SLC22A15, SLC25A24, SLC25A47, SLC26A9, SLC29A4, SLC2A1, SLC30A3, SLC34A2, SLC35E4, SLC35F2, SLC38A1, SLC39A10, SLC39A4, SLC44A3, SLC44A4, SLC44A5, SLC4A11, SLC4A3, SLC52A2, SLC52A3, SLC5A1, SLC5A11, SLC6A6, SLC6A8, SLC6A9, SLC75A1, SLC7A1, SLC7A10, SLC7A11, SLCO1B3, SLCO4A1, SLFN13, SMARCD3, SMIM22, SMKR1, SMOX, SMPDL3B, SNAP25, SOX12, SOX4, SPC25, SPDYC, SPHK1, SPINDOC, SPINK4, SPINT1, SPINT2, SPP1, SPTSSB, SRPX2, SRRM3, SSTR5, SSUH2, STIL, STK39, STMN1, STOX1, STRIP2, STX1A, STX3, SULF1, SULT1C2, SV2A, SYT1, SYT13, SYT8, TACC3, TACSTD2, TBC1D3L, TCN1, TCTN2, TEAD2, TEAD4, TEDC2, TESC, TESMIN, TGFA, TGFB2, TINAG, TKT, TLDC2, TM4SF1, TMC5, TMC6, TMED3, TMEM132A, TMEM144, TMEM156, TMEM158, TMEM163, TMEM255A, TMEM44, TMEM51, TMEM54, TMEM72, TMEM74B, TNFAIP6, TNFRSF11A, TNFRSF11B, TNFRSF21, TNFSF9, TNNT1, TOP2A, TOR4A, TPBG, TPX2, TRAIP, TRAM1L1, TRAT1, TRIM45, TRIM47, TRIM54, TRIM6, TRIP13, TRNP1, TROAP, TRPC1, TSPAN15, TTC22, TTC36, TTC39A, TTK, TTYH1, TUB, TUBA1C, TUBA3C, TUBB2B, TUSC3, TWIST1, TYRO3, UAP1L1, UBASH3B, UBE2C, UCHL1, UGT1A10, UHRF1, ULBP2, UNC5B, UPP2, UROC1, USH1C, VANGL2, VEPH1, VIPR1, VLDLR, VNN2, VTCN1, WDR54, WDR62, WFDC2, WIPF3, WNK2, WNT7B, XRCC2, YBX3, YJEFN3, ZBTB12, ZC2HC1A, ZDHHC13, ZG16B, ZNF229, ZNF239, ZNF296, ZNF320, ZNF486, ZNF711, ZNF738, ZNF888, ZNF93, ZP3, ZPLD1, ZSWIM5, ZWINT
